Paper: PMC5772172 (part 5 of 5)
Source: Rummagene, which extracts columns of genes from supplementary tables. Genes are given as human symbols even where the study used another organism, and not in the table's order.

Column: mmc3.xlsx-D_Fig_S2E-Gene_Symbol
Genes (1346): AARS1, ABCA1, ABCA6, ABCC3, ABCC4, ABCC5, ABCG1, ABHD12, ABHD5, ABR, ABTB3, ACACA, ACADVL, ACAT2, ACO1, ACOT11, ACOT13, ACOT7, ACP5, ACSL1, ACSL3, ACSS2, ACTA2, ACTL6A, ACTN1, ADA, ADAM19, ADAMDEC1, ADAP2, ADCK2, ADCY3, ADD3, ADGRE2, ADGRE3, ADORA2A, ADORA2B, ADORA3, ADSS1, AFMID, AGTPBP1, AHCY, AIFM1, AKIP1, AKIRIN2, AKNA, AKR1A1, AKR1C3, ALDH1A2, ALDH3A2, ALDH7A1, ALDOA, ALDOC, ALG8, ALOX5, ALOX5AP, ALPK1, ALYREF, AMDHD2, ANKRD13A, ANKRD22, ANKRD30B, ANKRD37, ANKRD9, ANXA2, AOAH, AP1B1, AP2S1, AP3M1, APEX2, APMAP, APOC1, APOE, APPL2, AQP9, ARAP3, ARGLU1, ARHGAP22, ARHGEF1, ARHGEF3, ARL16, ARL2, ARL4A, ARL6IP1, ARRB2, ARRDC2, ARRDC4, ASGR1, ASGR2, ATF3, ATF4, ATF5, ATG16L2, ATG4C, ATIC, ATOX1, ATP1B1, ATP2C1, ATP5MC1, ATP5MF, ATP5PF, ATP6AP1, ATP6V0A1, ATP6V0E2, ATP6V1B2, ATP6V1D, ATP8B4, ATRN, ATXN2, AURKA, AVPI1, BANK1, BBX, BCAP31, BCAT1, BCAT2, BCL2L1, BCL3, BCL6, BCLAF1, BEX3, BIN1, BIRC3, BKGD, BLZF1, BNIP3, BOLA3, BPHL, BRSK1, BSCL2, BTG1, BTK, BTN3A2, C19orf12, C1QA, C1QB, C1QC, C1orf54, C3AR1, C5AR1, C9orf72, CA2, CALM1, CALM3, CALU, CAMSAP2, CARD16, CARD19, CARM1, CASP1, CASP4, CAST, CATSPER2, CBLL1, CBLN3, CBR4, CBX4, CCDC106, CCDC167, CCDC92, CCL13, CCL2, CCL23, CCL24, CCL3L1, CCND1, CCND2, CCND3, CCNY, CCR2, CD163, CD163L1, CD1B, CD1C, CD1D, CD1E, CD209, CD276, CD300LB, CD302, CD37, CD40, CD44, CD48, CD52, CD55, CD69, CD79B, CD81, CD83, CD84, CD93, CD99L2, CDC23, CDC42EP3, CDKN1A, CDKN1B, CDKN2D, CDV3, CEBPD, CELF2, CEP19, CEP85L, CEPT1, CES1, CETN2, CFAP418, CFAP74, CFH, CFL1, CFP, CH25H, CHAMP1, CHCHD10, CHD1, CHMP1B, CHRNA5, CIDEB, CIRBP, CISD1, CISH, CITED4, CKAP4, CKAP5, CKS1B, CLDN23, CLEC10A, CLEC12A, CLEC2B, CLEC4A, CLEC5A, CLIP1, CLK1, CLTA, CMAS, CMC1, CMPK1, CNDP2, CNIH4, CNPY3, CNRIP1, COA3, COA8, COLEC12, COLGALT1, COMMD4, COMT, COPB2, COPS7A, COQ5, COQ8A, CORO1A, CORO1B, COX15, COX5B, COXFA4L3, CPT2, CREB3L2, CREB5, CREG1, CRELD2, CRIP1, CRISPLD2, CRYL1, CRYZ, CSF1R, CSF3R, CSGALNACT2, CSRNP1, CSRP1, CSTA, CSTB, CSTF3, CTDSPL, CTNNA1, CTNNAL1, CTNNB1, CTSB, CTSC, CTSL, CTSS, CUEDC1, CWC25, CX3CR1, CXCR4, CYB5B, CYFIP1, CYFIP2, CYP2S1, CYP4V2, CYRIB, CYSTM1, CYTIP, CYTL1, DAB2, DAD1, DARS1, DBI, DBNDD2, DCAF12, DCAF7, DCANP1, DCSTAMP, DCTPP1, DCUN1D3, DCXR, DDIAS, DDIT3, DDIT4, DDX1, DDX21, DDX51, DEDD2, DENND11, DENND1B, DENND2D, DEPTOR, DEXI, DHCR7, DHRS3, DHRS4, DHRS9, DIAPH2, DIPK2A, DMC1, DNAJA2, DNAJB6, DNMT1, DNPH1, DOCK10, DOCK11, DOCK7, DOCK8, DPEP2, DPYSL2, DRAM1, DSE, DTWD2, DTX2, DUSP1, DUSP19, DUSP23, DUSP5, DUSP6, DYNC1I2, DYNLL1, DYNLL2, DYSF, E2F2, EAF1, EEF1AKMT3, EEF1D, EEF2K, EEPD1, EFR3A, EGR2, EHD1, EHD4, EID2B, EIF1, EIF1B, EIF4E3, EIF4EBP2, ELF1, EMG1, EML4, EMP1, ENC1, ENG, ENO1, ENPP2, ENPP4, EPAS1, EPB41L3, EPDR1, ERAP2, ERICH1, ERN1, ERRFI1, ETF1, ETFA, ETFB, ETS2, ETV5, EVI2A, EVI2B, EVL, EXD2, EXT1, F13A1, F5, FABP5, FADS1, FAH, FAM107B, FAM110A, FAM117B, FAM120B, FAR1, FARP1, FASN, FBN2, FBP1, FBXO38, FBXW7, FCAR, FCGBP, FCGR2B, FCGRT, FCRLB, FEM1C, FEN1, FERRY3, FEZ2, FFAR2, FGD5, FGR, FKBP14, FMC1, FNTA, FNTB, FOLR2, FOLR3, FPR1, FPR3, FRMD4A, FSCN1, FTH1, FUCA1, FURIN, FUT4, FYN, G0S2, GAB2, GABARAPL1, GABBR1, GABPB2, GADD45B, GALC, GALM, GAPT, GART, GAS6, GAS7, GATAD2B, GATM, GBA1, GBE1, GBGT1, GBP2, GBP4, GBP5, GCA, GCH1, GCHFR, GCLM, GCNT1, GGA1, GIMAP5, GIMAP6, GIMAP7, GIPC1, GIT2, GJC1, GK, GLA, GLB1, GLIPR2, GLMP, GLO1, GLRX, GMFG, GNA13, GNG2, GNPDA1, GNPTAB, GNPTG, GOT1, GPBAR1, GPI, GPNMB, GPR137B, GPR34, GPR68, GPSM3, GPX3, GRAMD4, GRIPAP1, GRPEL1, GSDME, GSKIP, GSN, GSPT2, GTF2E1, H1-2, H2AC18, H2AC20, H2BC12, H2BC21, H3-3B, H4C3, HACD3, HACL2, HADH, HAL, HAMP, HAVCR2, HBA2, HBB, HBEGF, HCAR2, HCAR3, HCFC1R1, HDHD5, HEBP2, HERC4, HERPUD1, HES4, HEXB, HFE, HIBCH, HIF1A, HK2, HLA-DMA, HLA-DPA1, HLA-DQA1, HLA-DRA, HLA-DRB4, HLA-DRB5, HLA-E, HLA-F, HMGB2, HMGCR, HMGCS1, HNRNPAB, HNRNPH1, HNRNPL, HPCAL1, HPS5, HPS6, HPSE, HS3ST2, HSD11B1, HSD17B11, HSD17B12, HSD17B14, HSD17B4, HSH2D, HSP90B1, HSPA1B, HSPA8, HSPB1, HSPE1, HSPH1, HTR2A, HTRA1, HYPK, ICAM3, ID1, ID2, ID3, IDH1, IDS, IER5, IFI44L, IFIT2, IFITM1, IFITM2, IFITM3, IFNAR1, IFNGR2, IGBP1, IGFBP4, IKZF5, IL15, IL17RA, IL18BP, IL1B, IL1RN, IL21R, IL4I1, IL6, IL7R, IMPA2, INF2, ING1, INSIG1, INSIG2, IPO11, IQGAP1, IRAK3, IRF1, IRF2BP2, IRF7, IRS2, ISG20, ITGA4, ITGA5, ITGAE, ITGAL, ITGAV, ITGB5, ITPK1, ITPR1, ITPRIP, ITSN1, JAK1, JARID2, JMJD1C, JUNB, KBTBD11, KCNH6, KCNK6, KCNMA1, KIFAP3, KIFBP, KLF10, KLF11, KLF2, KLF4, KLF9, KLHDC8B, KLHL12, KLHL15, L3MBTL3, LACC1, LACTB, LAMP2, LDHA, LDLR, LGALS1, LGALS2, LGALS9, LGMN, LHFPL2, LILRA2, LILRA3, LILRA5, LILRB5, LIMA1, LIMS1, LIPA, LMNA, LMNB2, LPAR1, LPAR5, LPAR6, LPIN1, LPL, LPXN, LRRC8C, LRRFIP1, LRRK2, LSP1, LSS, LTA4H, LTB4R, LY6E, LYN, LYPLAL1, LYSMD2, LYST, LYVE1, MACF1, MAF, MAFB, MAGED1, MAGT1, MANF, MAP2K3, MAP3K1, MAP3K7CL, MAP3K8, MAP4K1, MAP4K2, MAPK13, MAPK7, MAPK8IP3, MARCKS, MARCKSL1, MARCO, MAT2A, MATK, MATR3, MBD2, MCEMP1, MCL1, MCM3, MCM6, MCMDC2, MCUB, MDH1, ME1, MED20, MELK, MERTK, METTL13, METTL21A, METTL9, MEX3C, MFGE8, MGLL, MGST3, MID1IP1, MIDEAS, MIF, MILR1, MINDY1, MIS18BP1, MKKS, MKNK1, MKNK2, MLEC, MLKL, MMD, MMP9, MMUT, MOAP1, MOB3B, MOB3C, MPC1, MPEG1, MPV17, MRC1, MRFAP1L1, MRPL17, MRPL18, MRPL20, MRPL35, MRPL37, MRPL51, MRPS18C, MSH3, MSMO1, MSR1, MSRB2, MT1A, MT1E, MT1F, MT1G, MT1H, MTAP, MTARC1, MTFP1, MTHFD2, MTHFS, MTMR11, MTMR3, MTMR6, MTPN, MX2, MXD1, MYADM, MYC, MYL6B, MYLIP, MYO1F, MYO1G, MYO7A, MYOF, N4BP1, N4BP2, NAAA, NACC2, NAMPT, NBPF10, NBPF20, NCEH1, NCF1, NCF2, NCF4, NCOA1, NCOA5, NDE1, NDEL1, NDN, NDUFA1, NDUFA8, NDUFAF5, NDUFB2, NDUFB3, NDUFS5, NDUFV2, NECAP1, NECAP2, NECTIN2, NEK6, NENF, NEU1, NFE2, NFE2L1, NFIL3, NFKBIA, NHERF1, NIBAN1, NIBAN2, NICN1, NIF3L1, NINJ1, NIPBL, NISCH, NLRP1, NLRP2, NLRP3, NMD3, NME4, NOCT, NOD1, NOTCH2, NPC1, NPC2, NPEPL1, NPL, NQO1, NR4A2, NREP, NRGN, NRIP3, NRP1, NSDHL, NSF, NT5C3A, NUAK2, NUCB1, NUDT14, NUDT9, NUFIP2, NUP133, NUP214, NUP37, NUP42, NUP62, NUP85, NUPR1, NUSAP1, NXF1, NXT1, OAF, OAS1, OAS3, OLFML2B, OLIG1, OLR1, OSBPL8, OSER1, OSM, OSTC, OTUD1, P2RY11, P2RY6, P2RY8, P4HA2, P4HB, PADI4, PAICS, PAPSS1, PAPSS2, PAQR4, PARM1, PARP9, PARVB, PBX3, PCBD1, PCCB, PCED1B, PCK2, PCMTD1, PCOLCE2, PDCD4, PDCD7, PDE4B, PDIA6, PDK4, PDLIM7, PDSS1, PDXK, PDXP, PDZD8, PEA15, PECAM1, PELI1, PELI2, PELO, PEPD, PEX11B, PFDN5, PFKFB3, PFKP, PGS1, PHIP, PICALM, PID1, PIGA, PIGF, PIGN, PIK3IP1, PIK3R2, PILRA, PIM1, PIM3, PITHD1, PITPNC1, PITPNM1, PKN1, PLA2G15, PLAAT3, PLAAT4, PLAC8, PLAU, PLAUR, PLCL2, PLD3, PLEKHB2, PLGRKT, PLIN2, PLOD1, PLOD3, PLPBP, PLTP, PLXNC1, PMAIP1, PMP22, PNN, PNPLA2, PNPLA6, PNPT1, POFUT1, PPARD, PPARG, PPM1F, PPM1M, PPP1CB, PPP1R14B, PPP1R15A, PPP1R2, PPP2CB, PPTC7, PRAM1, PRDM1, PRDX1, PRDX4, PRKCA, PRKCB, PRMT2IP, PROK2, PROS1, PSMB10, PSMB5, PSMB9, PSMD1, PSMD10, PSMD12, PSMD7, PSME2, PTEN, PTGER2, PTGFRN, PTGR1, PTGS2, PTK2B, PTP4A2, PTPN6, PTPRC, PTPRM, PTPRO, PTS, QDPR, QPCT, QPRT, R3HDM4, RAB10, RAB21, RAB24, RAB31, RAB32, RAB37, RAB3IL1, RAB7A, RAB7B, RAB8B, RAC1, RAC2, RAD23B, RALA, RALGDS, RAP1GAP2, RAP2A, RAP2C, RAPH1, RARA, RASA1, RASGRP2, RASGRP3, RASGRP4, RASSF5, RB1, RBBP6, RBM39, RBP7, RBPJ, RCBTB2, RCSD1, RENBP, RFC4, RFTN1, RGL1, RGS1, RGS12, RGS18, RGS2, RHOA, RHOB, RILPL2, RIMOC1, RIN3, RIOK3, RIPK2, RIPOR2, RNASE1, RNASE2, RNASE6, RNASEL, RNF114, RNF138, RNF19B, RNF34, RPL13A, RPL23, RPL24, RPL37A, RPLP1, RPS18, RPS19, RPS24, RPS27L, RPS3A, RPS6KA2, RRAGD, RRM1, RRP12, RSL24D1, RSRC2, RTRAF, RUNX3, RXRA, S100A12, S100A8, S100A9, S100P, S100Z, S1PR3, S1PR4, SAP30, SAT1, SAT2, SC5D, SCARB1, SCD, SCO2, SDF2L1, SDHC, SEC22C, SEL1L3, SELENOP, SELL, SEMA3E, SEMA4B, SERPINA1, SERPINB1, SERPINB2, SERTAD2, SESTD1, SFT2D1, SGMS1, SGPL1, SH2D3C, SH3BP1, SH3PXD2A, SHISA5, SHMT1, SHPK, SHROOM4, SIGLEC10, SIGLEC16, SIGLEC9, SIK1, SIK3, SLA, SLAMF8, SLC11A2, SLC16A3, SLC1A3, SLC22A4, SLC23A2, SLC24A4, SLC25A1, SLC25A19, SLC25A28, SLC25A36, SLC25A37, SLC25A43, SLC25A51, SLC2A14, SLC2A5, SLC2A8, SLC2A9, SLC37A4, SLC38A6, SLC39A1, SLC39A8, SLC41A2, SLC44A1, SLC44A2, SLC46A2, SLC46A3, SLC47A1, SLC4A7, SLC67A1, SLC7A8, SLC9A9, SLC9D1, SLCO2B1, SLCO3A1, SLF2, SLFN11, SMAD3, SMARCD3, SMCO4, SMNDC1, SMOX, SNCA, SNRK, SNRNP25, SNUPN, SNX10, SNX11, SNX6, SNX8, SOCS2, SOCS3, SOD2, SORL1, SORT1, SOWAHC, SPATA13, SPATS2L, SPI1, SPINT2, SPIRE1, SPN, SPP1, SPPL2A, SPRED1, SPRY1, SPTAN1, SQLE, SREBF1, SRGN, SRP54, SRPRB, SRSF7, SSH2, ST8SIA4, STAB1, STAC, STARD13, STEAP3, STIP1, STK17B, STK26, STRADA, STT3A, STX11, STX6, STXBP2, STYXL1, SULT1A1, SUOX, SVIL, SWAP70, TAGAP, TAGLN, TAGLN2, TAMALIN, TAP2, TAX1BP3, TBC1D10C, TBC1D14, TBC1D8, TCAF1, TCEAL4, TCEAL9, TCF4, TCF7L2, TECR, TENT4B, TESC, TESK1, TGFBR2, THBS1, TIMM10, TIMM21, TIMP2, TIPARP, TK1, TLR7, TM2D2, TM6SF1, TM7SF2, TM9SF4, TMEM107, TMEM121B, TMEM154, TMEM158, TMEM17, TMEM181, TMEM236, TMEM256, TMEM267, TMEM51, TMEM60, TMEM71, TMX4, TNFAIP2, TNFAIP3, TNFAIP8, TNFRSF10B, TNFRSF1A, TNFRSF1B, TNFRSF21, TNFSF10, TNFSF12, TNS1, TNS3, TOB1, TOP2A, TPST2, TRA2A, TRABD, TRAPPC2L, TREM1, TRIB1, TRIM21, TRIM4, TRIP6, TRIR, TRMT2B, TRPV2, TRRAP, TSC22D2, TSC22D3, TSEN15, TSEN34, TSPAN31, TSPAN32, TSPAN4, TST, TTYH3, TUBA1C, TUBA4A, TUBB, TUBB6, TUBG1, TWSG1, TXNDC5, TXNIP, UBASH3B, UBE2J1, UBXN11, UGP2, UHRF1, UIMC1, ULK1, UPP1, UQCC2, UQCRQ, USP15, USP3, USP48, USP49, UTP14C, VAMP2, VAMP5, VAMP8, VASH1, VAT1, VCAN, VEGFB, VGLL4, VIPR1, VKORC1, VNN1, VNN2, VPS37C, VPS41, VSIG4, VSIR, VSTM1, VWA5A, WARS1, WASHC5, WDFY1, WDR37, WDR43, WDR54, WWP1, WWP2, XKR8, XPNPEP3, XRCC2, XTBD1, YBX1, YBX3, YIPF6, YOD1, YPEL2, YPEL3, YPEL5, YRDC, YWHAH, YY1, ZBTB33, ZBTB43, ZBTB46, ZC3H12A, ZC3HC1, ZDHHC1, ZDHHC16, ZFAND2A, ZFP36, ZFP36L2, ZFYVE21, ZFYVE26, ZMAT3, ZMYM6, ZNF14, ZNF274, ZNF281, ZNF296, ZNF385A, ZNF394, ZNF430, ZNF549, ZNF682, ZNF69, ZNF700, ZNF800

Column: mmc3.xlsx-E_Fig_S2G_genes-Gene_Symbol
Genes (188): ABCA6, ACTA2, ACTN1, ADA, ADAMDEC1, ADAP2, ADORA3, AFMID, ALDH1A1, ALDH2, ALOX5, ANKRD22, AQP9, ARAP3, ARHGEF3, ARRDC4, ATP2C1, BANK1, BHLHE40, BIN1, BNIP3, CACNA2D3, CALM1, CBX6, CCL13, CCL23, CCL24, CCND3, CCR2, CD1B, CD1C, CD40, CD44, CD69, CD74, CD93, CHST15, CHST7, CISH, CLDN23, CLEC10A, CLEC4A, CMAS, COXFA4L3, CRIP1, CX3CR1, DAB2, DCSTAMP, DCUN1D3, DDIAS, DDX51, DEPTOR, DEXI, DHRS3, DSE, DUSP19, DUSP5, E2F2, EEPD1, EML4, ENC1, ENPP2, ENPP4, EPAS1, ERRFI1, FBP1, FBXO6, FCGBP, FCGR2B, FLOT2, FLVCR2, FPR1, FRMD4A, FSCN1, FUCA1, GAS7, GATM, GCA, GGA1, GK, GLIPR2, GPR34, GPR68, GPX3, GYPC, HAMP, HLA-DPA1, HLA-DQA1, HLA-DRA, HSD11B1, IER5, IGFBP4, IL1RN, IL21R, IL27RA, IL7R, ITGB5, ITSN1, KCNH6, KLHDC8B, LACC1, LGMN, LILRB5, LITAF, LPAR5, LRRFIP1, LSS, LYRM1, MARCKS, MARCO, MCEMP1, MEF2C, MERTK, MGLL, MMD, MNDA, MOB3B, MSR1, MTSS1, MXD1, MYB, MYD88, MYO7A, NDUFV2, NFE2, NIBAN1, NINJ1, NISCH, NLRP2, NOD1, NQO1, OLR1, OSCAR, OSM, P2RY8, PDLIM7, PDSS1, PEA15, PHACTR2, PID1, PIM1, PNPLA6, PPARG, PRDM1, PROS1, PRR5, QPCT, QPRT, RALGDS, RAP2A, RASSF5, RB1, RHBDD2, RIPOR2, RPS6KA2, S100A8, SASH1, SEL1L3, SELENOP, SERPINA1, SERPINB2, SLAMF8, SLC23A2, SLC27A3, SLC2A5, SLC44A1, SLC7A8, SLC9A9, SMAD7, SMCO4, SOCS2, SOCS3, SORL1, SORT1, SOWAHC, SPINT2, STAB1, STAC, STARD13, STEAP3, SVIL, TMEM236, TNFSF10, UBE2J1, UPP1, VCAN, VNN2, XPNPEP3

Column: mmc8.xlsx-Panel-Antibody
Caption: and MOs-GM-CSFIL-4(0-144h) revealed donor-independent separation into four cellular clusters (Figures 2G, 2H, and S2H; **Table S7**)  Table S7. related to Figure 7. Antibodies and Reagents Used for Mass Cytometry
Genes (26): CD163, CD19, CD226, CD34, CD48, CD5, CD68, CD7, CD86, CSF1R, CX3CR1, CXCR3, DPP4, ENTPD1, FCGR1A, FUT4, IL3RA, MARCO, MRC1, NCAM1, PTPRC, SELENOP, SELL, SELPLG, SIGLEC1, THBD
